Paper: PMC12289139
Source: Rummagene, which extracts columns of genes from supplementary tables. Genes are given as human symbols even where the study used another organism, and not in the table's order.

Column: txd-11-e1793.nxml-TABLE_1-Gene
Genes (14): ZFP36, ANKRD1, RFK, SELE, IL6, ATF3, APOBEC1, VMP1, THBS1, PDK4, COX7C, ZFAND5, FOS, JUN

Column: txd-11-e1793-s001.pdf-2-Gene
Genes (14): FOS, RND1, RCAN1, NFIL3, BTG2, ZFP36, DUSP1, EGR1, RGS2, PDK4, CXCL2, LSMEM1, THBS1, ATF3

Column: txd-11-e1793-s001.pdf-3-Unnamed_0
Genes (25): NABP1, CKS2, PLAUR, KLF4, HSPH1, TSC22D2, EPHA2, SELE, CCN1, NFKBIZ, SPP1, SLC20A1, STC1, HMGCR, ANKRD1, DNAJB4, GJA1, COQ10B, ENC1, EGR2, DUSP5, APOBEC1, MAFF, ETS2, ADAMTS4

Column: txd-11-e1793-s001.pdf-4-CDKN1A_LOC100623143
Genes (15): CRY1, LIPH, OSGIN2, RFK, DUSP10, PCF11, EMP1, PARD6B, TM4SF1, COX7C, ZFP36L2, SQLE, SLC25A25, SAMSN1, DCUN1D3

Column: txd-11-e1793-s001.pdf-5-Unnamed_0
Genes (21): JMJD1C, ANXA1, SDC4, RAD51, CLDN4, STARD4, IER3, IGFBP1, ABHD5, PNRC1, KLF5, HMGCS1, IFRD1, NAMPT, SPTY2D1, NFKBIA, CEBPD, CCL2, SGMS2, IL6ST, WEE1
